Paper: PMC9070955
Gene lists read by software from the paper's tables and supplementary files (Rummagene). Names were converted to human gene symbols, whatever the organism studied; row order is not kept.

Column: pone.0268048.s002.xlsx-Key_to_state_name_acronyms-Acronym
Caption: potentially undescribed species, and pictures of interesting ecological interactions. These records are listed in **S2 File**  Comprehensive list of all records considered of interest to this paper.(XLSX)  Click here for additional data file
Genes (5): ASAH1, MCAT, MGAM, MTR, STS
